Paper: PMC3755133
Gene lists read by software from the paper's tables and supplementary files (Rummagene). Names were converted to human gene symbols, whatever the organism studied; row order is not kept.

Column: 12263_2013_343_MOESM2_ESM.docx-0-Unnamed_2
Caption: Supplementary material 2 (DOCX 19 kb)
Genes (40): ADCY7, ALOX5, BCL3, BTLA, C3, CASP6, CCL28, CCR10, CD163, CD96, CFH, CNPY3, CSF1, CXCL8, CXCR5, F3, GBP6, GNGT2, HLA-DQA1, IL20RB, INS, ITK, LIG4, LILRB5, LTF, MASP1, MAVS, MR1, NCF1, NDST1, NFKB2, NFKBIB, PLCB4, PSMB8, SERPINA1, SP100, TBKBP1, TNFRSF13C, TNFSF4, VNN1

Column: 12263_2013_Article_343.nxml--Symbol
Caption: annotated to the processes that were associated with weight loss in obese subjects. Table **5**  Expression changes in obese subjects in response to high vegetable intake compared to low vegetable intake related to inflammation, energy metabolism and adhesionGLULRUNX1T1PPRC1SRGAP2PCFRMD6SLC25A29SLC25A14ACADSDNA2PRKCABPAPOOLACSM5ESR2CCDC56COG8PSEN1PAK2RELNLIMS1DSTRAPGEF1PCDH9PGM5POSTNCLDN15PKHD1CELSR1AKT3JUPMLLT4CDH24CTSCMARCH8IL7RIL8TNFRSF13CCSF1EBI3APOBEC3FNCF1BTLACXCR5IL1R2LAX1SAA1VISATNFSF12
Genes (48): ACADS, ACSM5, AFDN, AKT3, APOBEC3F, APOOL, BTLA, CDH24, CELSR1, CLDN15, COA3, COG8, CSF1, CTSC, CXCL8, CXCR5, DNA2, DST, EBI3, ESR2, FRMD6, GLUL, IL1R2, IL7R, JUP, LAX1, LIMS1, MARCHF8, MAVS, NCF1, PAK2, PC, PCDH9, PGM5, PICK1, PKHD1, POSTN, PPRC1, PSEN1, RAPGEF1, RELN, RUNX1T1, SAA1, SLC25A14, SLC25A29, SRGAP2, TNFRSF13C, TNFSF12
